Paper: PMC4639810
Gene lists read by software from the paper's tables and supplementary files (Rummagene). Names were converted to human gene symbols, whatever the organism studied; row order is not kept.

Column: srep16352.nxml--Powder
Caption: a Fritsch Pulverisette 7 planetary ball mill (Idar-Oberstein, Germany) according to parameters shown in **Table 3**  The milling parameters used to prepare the different powders tested in this study, with varying milling times, rotation speed and ball:powder weight ratioF1F2F3F4F5F6F7F8
Genes (6): F7, F8, ATP5PF, F3, F2, F5
